Source: Rummagene, which extracts columns of genes from supplementary tables. Genes are given as human symbols even where the study used another organism, and not in the table's order.

Genes (1686): CFHR5, ADH4, IRF2, DAPK2, PDIA5, LMAN2L, HDHD3, FAM20B, IL1RAP, PRSS8, FETUB, ACE, DTD1, PMEL, NT5M, ACADVL, DMKN, WIF1, ECI2, PLG, ACBD6, CDKN2D, COL6A2, TPI1, PRKCA, HGF, TLR3, DYNLL2, PCDH9, TSTD1, PCSK9, CD160, COL3A1, PLXNA4, C7, ALCAM, FCGR3A, UNC5D, ANKRD27, TAGLN, MUC16, MFGE8, ADGRE2, RHOC, INPP5B, CNTNAP2, CAMK2D, WWOX, PTGES2, SBDS, ART4, KIRREL2, FOLH1, CCL16, KNG1, LILRA5, ENPP5, NAGK, CREG1, PDLIM1, C1QL1, UGDH, CXCL9, NEGR1, SHANK3, SPATA20, HPCAL1, ACSF2, ARHGAP25, POFUT1, APCS, FLT4, CETN3, PTPN7, CHGA, PTGR1, KLKB1, B3GALT6, C1R, DEFB4A, CHMP2B, HS6ST3, TNFSF15, GREM2, LAG3, INHBC, MMAB, POMC, GM2A, GLO1, GLRX, GPCPD1, LGR5, PROK2, HBEGF, RARRES1, B4GALT6, ADAM22, PLA2G2A, MUSK, CXCL16, LILRB5, CNTN5, DCXR, LY9, AMY1A, AP4M1, GMDS, SERPINB8, TES, SPHK1, FCGR3B, PRSS22, ERAP1, SCUBE1, SMOC2, CAPG, LCN2, SIRPB1, NDE1, GREM1, AKR1C4, TLR1, C2, CCL7, LGMN, LINGO1, IGFBP1, CHKB, NANS, EPHB1, ROBO1, CPA4, FAHD1, CRP, UGT1A6, COLGALT1, PPA1, LAYN, GAS6, RET, APOL1, GLIPR1, CD59, IGLON5, RECQL, TNFRSF17, DDX19A, CLINT1, CCDC50, CFHR2, CBR3, ABO, AHSG, TIGIT, SNX8, SHH, ABHD10, HNRNPAB, DHX58, PATE4, AGT, SDF2L1, GMPR2, PSAT1, CPN2, GRAMD1C, NOTCH1, DNAJB14, DPEP2, TFRC, CRELD1, GLIPR2, VWF, ACBD7, FSTL4, GNPTG, PAK4, ADH1A, POLM, PDLIM4, UBASH3B, LTBP4, DLK2, VNN2, PTHLH, KIT, MAN1C1, ENDOU, GKN2, CP, IL1R1, ACAP2, PRSS27, SEMA6A, PSG9, TNFRSF21, ANXA5, NTM, GNMT, CES1, CRABP2, CCL23, CHST4, C5, KPNA2, SFTPB, RELT, KLC1, RSPO4, SIAE, RNASE3, GBP1, ALDOB, MAPK8, SLAMF7, CHI3L2, CLEC1B, C1QTNF3, TNFSF14, S100A9, PROS1, PPIE, CXCL8, UROD, MGAT4C, SUB1, NME4, ADAMTSL2, DLL1, MFAP4, MXRA7, FN1, MTHFD1, SEMA6B, PIP4K2A, TRIM3, AK1, RBP1, BPNT1, DTD2, IGF1R, GGH, ANXA2, HEBP1, MX1, REXO2, CTSF, FAM3B, GIP, BTNL8, FGF2, TXNDC15, IL6ST, SRI, IHH, MIF, NAP1L4, INHBB, F11, CD8A, TPP1, LGR4, TNFAIP3, CCL14, CRKL, TIMP3, CD4, RGMA, TNFSF13B, IGF2R, PKLR, SIGLEC1, PLEKHA1, TF, CALCB, MBL2, TIMP2, STAMBP, PMVK, HMBS, KLB, HOMER2, FLRT2, PSMB9, MYZAP, SNCA, EPHA1, LGALS3, S100A4, FIS1, B4GALT1, PLA2G7, TMEM190, SHMT1, PPP1R1A, GAPDH, PREP, LRP8, MANF, SAA2, ENTPD5, PDGFD, ADK, ACAT2, SEMA7A, NTF3, ZFAND1, TSG101, GABARAPL2, CXCL1, THBS3, GSTM4, LY6G6D, DNAJB11, FOLR2, PCSK1, PSG7, SEMA3C, PGD, ASPN, TCEA2, PDCD5, ASRGL1, LRPAP1, TAGLN2, NCAM2, DPEP1, CMPK1, SERPINA11, RAB1A, BMPER, SERPINB5, HS6ST1, CLPS, CA6, MTHFSD, STARD5, CLEC4C, GUSB, MAX, SLPI, GXYLT1, DDT, TGM4, PLCG1, FER, TNFRSF1B, MATN3, COL6A3, NLGN2, BOLA3, MANEA, ARSA, NELL1, GP5, ITGA2, SHBG, ALDH2, AGER, BDNF, AFM, SPINK1, IL17RD, PGM1, NQO2, AGRN, LYZ, PLA2G12B, FABP4, REG1B, CRNN, COL1A1, DKKL1, SUMO3, IGLL1, COMP, MMP9, ALDH6A1, TFPI, WFDC5, DSC2, DEFB1, PCDH10, EDAR, GPD1, KIR2DL4, GP1BA, GALNT16, SERPINA9, SERPINB1, SERPINA1, CHI3L1, OLA1, B3GNT2, MANSC4, CX3CL1, CEACAM8, HSF1, TGFBR3, GHR, DNAJB6, SYK, VOPP1, POGLUT1, GATM, GSTA1, TLR2, AIF1, LRIG1, PSG3, ANGPTL1, CA11, IL5RA, IL17RA, GGPS1, PGP, SDF2, COMT, ART3, DNAJC10, DPT, AMY2B, ERBB3, MANBA, RRAS2, CCL3, FGFBP3, SECTM1, TREML2, FAH, SPARCL1, ARHGEF25, CDH17, SLAMF6, KLK10, KREMEN1, CPM, TFPI2, SCIN, AKR1A1, MAP1LC3A, EBI3, STX8, FSTL3, HSP90B1, GPN1, TNC, TNFRSF19, STX7, CCL8, PDGFA, ITIH2, EFNA3, CILP2, CLEC11A, LECT2, NUDT12, CBLN4, PTGFRN, IL22, PF4, PCSK2, ACP1, LAMC2, KIAA1549L, CKMT2, IGSF3, SERPINB13, CST5, EFEMP1, HHIP, LRP10, NPPB, CCL17, ARB2A, MCF2L, SF3B4, SGK3, MCEE, ITIH1, ARG1, SERPIND1, ARL4D, MAP2K1, SERPINF1, DEFB104A, RGS18, ENPP6, CXCL12, RSPO1, ANTXR2, RAB31, IFIT3, NPL, HDGF, PLTP, ASF1A, FGFR3, LRRC4B, ATOX1, GFRA1, CDON, TINAGL1, LYPLAL1, CTSH, TIRAP, AOC2, NRXN3, MPO, PDXK, HPGDS, PNP, GFER, JUND, ELANE, IDI2, ECHS1, NTRK2, SIGLEC5, LRRTM4, TSSC4, S100A6, CXCL6, TTL, CINP, CHRDL2, APOF, RAD23B, CHAD, TNFRSF1A, TFF2, SLMAP, CCL3L1, NUDT9, CD86, HBQ1, UCMA, MPPED2, CLEC12A, KRT20, GSS, LIMA1, B3GAT3, ASAH2, ACADM, GAA, FLT1, MYOM2, APOB, SELPLG, GFRAL, HEXIM2, TRIL, CPQ, GMPR, SPHK2, VWC2, FSTL1, SH3BP2, ALDH1A1, MDGA2, PCBD1, CST7, GNLY, RPE, CCDC134, PRCP, QDPR, TCN2, CCT5, MSMP, ANGPTL3, OLFM2, GPC5, GPC6, CXCL11, CRHBP, IL9, RSPO3, COL28A1, ST13, CNTN4, GCLM, USP15, SCARF1, FAM177A1, SELP, CASP3, PPP2R5A, DECR2, HAPLN1, CAPN2, CD58, SFRP4, DNAJC17, EPO, PTPN9, ASPRV1, KLK8, CTSO, GDF15, NAGLU, DNAJB9, APOC3, HSPG2, HK2, KLK12, SCUBE3, EFNA5, FAS, CRTAM, NRP1, ITPA, GZMA, PTK7, FKBP1B, AGFG1, PIGR, EVL, RCAN1, INSL5, CST6, UBE2N, AMY2A, SPON2, PPIL1, FCER2, SMAD1, ISG15, TNFSF8, HGFAC, C1RL, PLD3, ICAM4, CFH, RAB22A, NLGN1, CD244, GPC1, SORCS1, SFTPD, LILRA2, C3, PNLIP, ACVRL1, CALCOCO2, CMBL, DBI, DPP7, IGFBP4, GLCE, HRG, CD72, CXCL5, RPIA, VIT, CLEC3B, PSG5, LYPD3, IL6R, CRLF1, SARS2, CTSD, SDCBP2, OLR1, CEL, GZMK, VWA2, BPI, FCGR2B, MARK3, BIN1, CRADD, SERPINA4, ISLR2, NSFL1C, FOXO3, F10, YWHAB, GRN, APOE, HSPA1L, CD248, EPHA5, POLI, CRYBB1, SAA4, CTSB, CRISPLD2, CSK, RTN4R, DTX3L, CTRB2, ANGPT1, NAPG, IFNL3, SERPINA12, SPINT1, PNKP, CSNK2B, ALKBH3, ALB, CCL25, FAIM, CASS4, RGMB, MMP12, EPHB2, IL33R, HMGCS2, SNPH, LAP3, WFIKKN1, CNP, F13B, AP2A2, MDGA1, HGD, EDIL3, BMP7, CHST12, LSAMP, MMP2, MAPRE1, PCSK7, LIFR, PDCD1LG2, GALNT13, PLCG2, USP8, DECR1, ASGR1, IL17B, PDCD6, EPHA4, AP1G2, DKK3, LGALS3BP, MRC2, AIF1L, FUT5, FGF23, KLK13, SPINK5, ASPH, CYB5A, IRF3, KLK14, CD7, SIGLEC7, PSME1, RRM1, LRRC4C, MDK, SRA1, LGALS2, EGLN1, TGM3, PRTN3, IGSF8, CNN1, CA8, C1orf198, PPP1R14A, GSN, MAP2K3, FCGR2A, SCGN, NAGPA, WBP2, TLL1, PLAT, ECH1, UGT1A1, LEFTY2, REG3G, ZG16B, CST3, LRP11, CTSS, MANSC1, PCOLCE2, MXRA8, LDHA, GNRH2, SOD3, FHIT, CBL, CSGALNACT2, QPCT, TREML1, CST1, ALDH3B1, PXDN, XRCC4, C8G, LANCL1, SEMA3E, APOA4, EMILIN3, COL2A1, FCN3, RAB6B, ENGASE, KCNAB2, CNTN2, BCAM, IDH1, SPINT3, LRRC15, NRP2, GUK1, NUDT5, HS3ST3B1, IGFALS, A4GALT, B3GNT8, SCO2, PKP2, SIGLEC6, PELO, OMG, GLTPD2, SERPINE1, TBCB, RBP4, PRKCB, PNLIPRP1, GBP2, CCL27, PRPSAP1, CBLN1, LPO, RAP1GDS1, CBR1, MICB, FGR, PDE5A, AKR7A3, PLOD2, S100A7, QSOX2, GZMM, CRTAC1, MAPK3, COL9A1, FBLN1, CDHR5, FKBP7, CCS, BOLA1, MGP, MYBPC1, LZIC, BCAN, CYTL1, EVA1C, CCL22, TAX1BP3, B4GALT2, PNLIPRP2, NEO1, PPID, BTN3A1, S100A12, PECR, HSPA1A, AZGP1, INSR, ITPKA, NUCB1, SEMA4D, COLEC10, WFIKKN2, NTNG1, FCRL3, NPNT, PDGFRA, ATP1B2, P4HB, ISOC1, SRL, ICOSLG, CLSTN2, SIGLEC14, NHEJ1, UBE2C, NUDT1, COLEC12, CRYGD, SIGLEC9, FKBP4, LOXL3, ABLIM3, GNS, SDSL, IL18R1, CHGB, ADH1C, ST6GALNAC6, NT5C, CROT, IL36R, GOLM1, ANXA1, ASL, KRT5, ASIP, NT5C2, PCOLCE, ACADSB, BPIFA2, TAPBPL, IGFBP3, SH3BGRL3, TPM4, COCH, ANXA7, MINPP1, IGFBP6, PARK7, NCAN, IGFBP5, SELE, CDH5, FOLR3, CCL5, CAT, THG1L, CNDP1, WFDC2, SEMA5A, SEZ6L, PGLYRP1, FMOD, CTRB1, AKR1C3, TMEM132A, LILRA6, GLUL, SPON1, NPTX2, STAMBPL1, METTL24, FTL, UBXN2B, ARSB, SMPD1, NETO1, PLXNC1, ENO2, ADM2, NBL1, HEXIM1, SPINT2, STIM1, CCNH, RBP5, ADH5, DNAJB1, PCBD2, UXS1, CLN5, PDK1, IL18RAP, OVCA2, TRIO, ACOT13, ARSK, DCTD, RNASE6, REG3A, PSMD9, CCL15, NCR1, GRAP2, CACYBP, CD5L, LRIG3, METAP1, SLIT2, SAR1A, PHPT1, GDI2, A4GNT, MAPRE2, DNAJA4, NT5C3A, TFF3, PTN, IDUA, MMP19, BTNL9, MASP1, GUCA2B, IL27RA, ENPP2, CRIPTO, BST1, NME2, ICAM5, DEF6, CPZ, SERPINE2, PZP, BET1L, TCN1, TXNDC5, VWA1, PENK, ENTPD6, HAVCR2, ALDOC, IFNLR1, DOK2, CSF2RB, APOA1, GALP, CCL18, SERPINH1, SMOC1, DPY30, BTN3A3, SCT, GSTO1, NPPA, SNAP29, CNTN1, HSD17B14, FABP1, IDI1, MAPK13, DBNL, DUSP28, PRKCSH, BLVRB, KLK11, BPIFB1, NMT1, NNMT, FCRL1, SH3GLB2, ADAMTS5, SIRPG, RPN1, CPB1, RTP4, UAP1, ACAA1, PRG3, CHRD, VPS26A, LRRTM2, COL15A1, GPX7, APOH, EFNB2, COL18A1, IDO1, KLK3, ADH1B, MSR1, PDHX, FUT8, DTYMK, PARP1, CCL11, FBP2, CD48, LDLRAP1, MAPKAPK2, CFHR3, ERAP2, C1S, PPCS, ADH6, PSAPL1, CA1, HSPA13, OPCML, ETFA, CPOX, ST3GAL6, MMP16, ADAM9, NID1, ST8SIA6, BRD2, LCN1, FGFBP1, AOC1, FKBP2, BCHE, GRAP, SAA1, GRHPR, PLXND1, RNASE1, ACAT1, HMOX1, TMEM132D, PAWR, ACYP2, CRISP2, PLEKHA7, PIK3CG, ROR2, CPLX2, GPNMB, MDH1, ANGPT2, NUDCD3, MMP13, CLEC4G, IGFBP2, SCARF2, PKDCC, S100A14, EGF, TESC, NEU1, NTN1, TEC, JAG1, FBLN5, HYAL1, TNXB, FTCD, FGG, CPNE1, SEPSECS, LBP, FJX1, TNFAIP6, FBP1, C1QC, HABP4, TIMP4, PTGDS, UPP1, NOTCH3, SPP1, MATN2, SERPINA5, PLOD3, PEAR1, RFESD, PGLS, EPB41, TCL1A, SPINK2, SELL, PTPRU, RBP7, CD274, NSF, NFASC, LCP1, SPINK7, MAGI2, IGFBP7, TWSG1, RNPEP, ARL3, LMAN2, VASN, ESD, KYNU, NQO1, PDGFRB, FCRL4, BTD, HSPA1B, BPHL, G3BP1, CST2, GSTM1, ADAMTS13, TIMD4, EPHA2, MAPK9, ECM1, FABP2, CA13, TGFBI, TYRO3, QPCTL, DNAJC30, KRT1, KL, TP53I3, CFI, FAP, TMEM9, ENTPD1, RNASE2, SULT1A3, RTN4IP1, SCGB3A1, CNPY3, GNPDA1, APP, S100A16, FLRT3, SPOCK2, CLIC5, LHB, TNFRSF11B, PDCD6IP, PTPRJ, PRPSAP2, AKR1B1, ENPP7, CST4, CCL28, PI3, TPST2, PGLYRP2, OMD, CHST9, IL12B, UBLCP1, XCL2, DLK1, SFRP1, ROBO2, PF4V1, CSF1R, PRSS3, ERLEC1, PTPRS, SERPINA10, RIPK2, H6PD, CFHR1, AGRP, BDH2, GCA, SULT2A1, DKK1, IFNGR1, CDKN1B, HPSE, ATXN3, OGN, POSTN, SPOCK3, FAM3D, ADAMTSL1, MATN4, SIRPA, FUT3, GLRX3, GP6, NCR3, MFAP2, MVD, APOA5, LRRC32, AKR1D1, ATRN, LIPN, DARS2, DOC2B, LTF, LTA, EIF1AD, CD200, EGFR, EPHB6, GPT, REG1A, TNFAIP8, POFUT3, ELMO1, TPSB2, BPGM, BOC, PTEN, SIGLEC12, HTN3, UROS, EIF2B1, CYB5R2, ESAM, PPIC, HAGH, FCRL6, OSMR, TRDMT1, CTSZ, TGM2, KPNA6, DCTPP1, PSME2, INHBA, MMP1, C4BPA, ANTXR1, MGAT4B, APRT, SYT11, NTRK3, CAMP, YEATS4, PLAU, SLITRK3, MTHFD2, GLB1, COLEC11, FH, EGFLAM, PROC, DUT, ALDH3A1, STAT3, CACNA2D3, TALDO1, LILRB2, CTSE, CNTFR, CD300A, TMEM106A, APOC1, XPNPEP1, CA12, GZMB, TMEM106B, LRP12, HADH, APLP2, IL20RA, SLITRK5, CREB3L4, LDHC, CD33, PCNP, SRGN, OXT, RETN, TFF1, TMEM132B, MPG, ITLN1, SEMA4A, SERPINC1, GSTZ1, HSPB1, DAPP1, MICA, SVEP1, NMB, NDRG3, PEX14, SCG3, FCRLB, SPINK6, FLII, PYY, SWAP70, RNASE4, MIA, SCARA5, THSD1, AASDHPPT, CALB2, ICAM1, DNER, GPX1, DCLK1, NCF1, CD109, NT5E, KLRB1, MAN2B2, EPHA10, UST, PIANP, CELA2A, ARF4, CPXM1, DDOST, PFKM, ITIH3, PRSS1, TPST1, CD200R1, CR2, KLK7, CCDC80, DNAJB4, FASN, MTRF1L, GSTT2B, IBSP, ACY1, GSR, PLAUR, LACRT, NPTXR, CFB, NOG, IL7R, HDHD2, MET, IVD, BTC, PCYOX1, SPINK4, ITIH4, LILRB3, SLITRK1, PMM2, FSTL5, ANG, RFK, SLITRK6, CPB2, BCAT2, COL6A1, BMP1, MMP7, RMDN1, SEMA4C, FAM171B, FCN2, CHIT1, C1QTNF5, TPSAB1, CD14, APMAP, CCL21, PAICS, DLL4, SMPDL3A, NPW, NCAM1, TXNDC12, NRCAM, KDR, ROR1, GSTP1, CTSV, AMIGO2, A1BG, CD46, IL1RN, GCKR, FAM20A, F5, ENPEP, SERPINF2, BCL10, GC, CA10, ZYX, C9, NMT2, F2, NID2, PPT1, PYGL, ATF6, RPS6KA1, DNAJB12, CNRIP1, DSCAM, ST3GAL1, PLA2R1, MFNG, TREM2, XXYLT1, CD36, THBS1, ENO3, PSG4, LY75, THBS4, NAAA, CHST11, ARPC1B, NADK, B4GALT7, ADGRF5, PEBP1, CHL1, NMRAL1, APOM, ADIPOQ, MGAT1, LEAP2, PAM, CD55, NTN4, THBS2, RALB, LUM, CDCP1, VAT1, PIP, VTA1, MST1, DNAJC27, HP, SAT2, AMBP, ENG, PPA2, IL22RA2, NEK7, TAC1, NPDC1, CCM2, MAP3K3, CRAT, EPHB4, IL1R2, HTATIP2, PGM2, SNX1, CLMP, VEGFA, TNFSF12, BID, OLFML3, MMP8, SERPINB4, VAV1, ANXA11, SNUPN, DSG2, SORD, COL11A2, C1QTNF9, FGL2, MTHFS, FGL1, ACAN, NIT2, IL2RB, PRDX6, POMGNT2, PARVA, C6, TXNL4B, TAPBP, ESM1, LGALS4, UBE2F, CXCL10, CSRP1, THYN1, PSAP, CDNF, OLFM1, CFL2, GAS1, PSMB1, FGFR1, CFHR4, LGALS9, ARRB1, PDGFRL, CFD, LYVE1, NFKB1, VTN, ANGPTL4, AKR7A2, PGLYRP3, WFDC1, HEXB, CD300C, PLEK, CCL19, APOL3, STC1, ITIH5, IL16, REG4, IGDCC4, TBCE, S100A2, DLD, GNPNAT1, DEFA5, IFI16, FAM171A1, CLSTN1, SH3BGRL2, NDST1, IGFLR1, CADM1, OBP2B, LILRB1, LDHB, ADH7, PILRA, REN, OAF, RCN1, GNGT2, POR, TG, LEPR, ADI1, HAPLN4, NOTUM, CD209, CCDC126, CRYZ, RAB21, TMEM132C, ATF6B, IL10RB, IL11RA, HTRA1, VIM, TNR, ULK3, GLRX2, NRBP1, IFNAR1, UNC5C, PDE4A, PRSS57, NUDT2, MAPK12, FCN1, IL2RA, CRH, STAT6, ALOX15B, ACP5, NPTX1, SMAP1, IL12RB1, CHST15, CYB5D2, PSMB4, CD177, MLN, NT5DC3, F7, TIE1, DDX19B, ARFIP1, MCL1, SERPINA3, HIBCH, MGAT2, CA3, ANXA4, MYOC, CPLX1, AS3MT, TEK, VEGFC, ADAM23, FRZB, HINT1, CR1, ALAD, TREM1, BRSK2, CD68, PRDX1, IRAK4, IL15RA, MPST, UNC5B, COL10A1, GFRA2, EHBP1, RBM17, RRM2B, SEMA3G, LRP4, FAM151A, APOBEC3G, RARRES2, TMEFF1, SERPING1, RNASET2, MMP10
Column: mmc9.xlsx-Sheet1-Data_S8_Detailed_data_on_cis-pQTL_from_the_Decode_database_related_to_STAR_Methods

Genes (1686): P4HB, MAPK12, B4GALT2, NPTX1, MCEE, TINAGL1, NID2, MAP1LC3A, CTSO, CFHR2, SDSL, HSF1, PLG, PTGDS, C1RL, ARSK, GLB1, OGN, AIF1, MDK, PTGES2, PRSS27, TAGLN2, IL11RA, REG1B, COL18A1, EFNA5, BMP7, DKK3, MASP1, PSAP, PGLYRP2, SDF2L1, SEZ6L, CPB1, PIANP, SH3BGRL2, IGFALS, AKR1C3, CCL7, BLVRB, CR2, GFRA1, CADM1, RRM1, NT5C, SERPINB1, PF4V1, HSPA13, SPHK1, SIRPG, CEL, FAHD1, VTA1, MAP2K1, DAPP1, CCDC134, TREM1, OLFM2, NPTXR, HMBS, MATN4, AFM, LRRC32, C9, COL10A1, IL1R1, PCNP, HS6ST3, CXCL1, CCL19, CLEC4G, ECH1, RGS18, HADH, STC1, FGFBP3, ANXA5, CACYBP, HGD, FHIT, QPCT, RPIA, CNTN2, CES1, PSG4, TAGLN, NQO2, COMP, MTRF1L, CCDC80, SYK, HBEGF, IRAK4, PRSS8, CR1, HSPA1B, CDKN2D, PSMB4, THSD1, CCS, TCN1, BMPER, PDGFRB, SFTPB, IGLL1, SULT1A3, NUDCD3, APOC1, EIF2B1, TNFRSF1A, PIP4K2A, LMAN2, FRZB, TSTD1, CAT, MAPK13, PCDH9, NTRK3, PZP, LEPR, VTN, MBL2, ATF6B, ANG, ITPKA, CD109, FAM177A1, RAP1GDS1, KLK11, APCS, ELANE, APOA1, ADH1B, VIM, FIS1, SOD3, ASGR1, PIK3CG, MAN1C1, MANEA, FCGR2B, EVA1C, ICAM1, CA3, AIF1L, ROR2, AMY2A, LUM, PLOD2, ALDH2, SCGN, NTN4, GSS, TPSB2, PRCP, NFASC, UBE2N, CFL2, MAGI2, DPY30, OPCML, RCN1, LRRTM2, NID1, DEFB1, CD300C, IGFBP2, MMP1, FSTL5, CD160, CD244, GCLM, COLGALT1, MDGA1, SPINK4, MTHFS, GPC1, DCXR, THBS2, BTN3A1, MGAT4B, CXCL5, PTPRS, FH, CRIPTO, PDHX, IRF3, CSF1R, DNAJC10, VEGFA, GMDS, OLFML3, TREML1, ERLEC1, BPIFA2, DLD, GRN, PPA2, CREB3L4, PLTP, DNER, ACE, CCL15, BOC, RBP7, NME2, GLRX2, GM2A, BOLA3, SAA4, CRTAM, MGP, SF3B4, QDPR, NTF3, CCNH, IDI2, ITIH3, LCN1, ECI2, B3GNT8, SLITRK5, TIE1, REG1A, FCN3, SCARF1, ABHD10, PXDN, GUSB, GUCA2B, EIF1AD, ALDH3A1, CST3, EFNB2, CSK, BCAT2, SDF2, PDGFA, PTPN7, ACYP2, PDGFRA, EMILIN3, CTSV, C1QTNF3, ALKBH3, ENO2, ADI1, FCGR3A, CHRDL2, PAICS, DAPK2, PELO, ADGRF5, ANXA11, EPHA2, POMC, ADAMTSL2, PFKM, CHMP2B, RIPK2, APOA5, TPM4, SEMA4C, AGFG1, NLGN1, DKKL1, MAP3K3, KLK13, FAS, DDX19A, AZGP1, LRRC15, CPB2, REG4, CDHR5, FOLH1, CCDC50, HTRA1, STARD5, UST, IL17B, GALP, CST6, UROS, CAPN2, PATE4, DMKN, IL12RB1, ZYX, SIGLEC12, FGL1, MMP10, SPINT3, TRDMT1, SERPINA9, CRHBP, SMPDL3A, SEMA3G, PLEK, LILRA5, MMAB, EPHB6, ACAN, KREMEN1, COL2A1, SH3BP2, YEATS4, LRIG3, IL18RAP, TNFAIP8, FAM3D, FLT1, NPW, PDCD5, PDXK, CMPK1, FER, DEFA5, RFESD, ITLN1, FUT8, IL1RAP, SELL, PROK2, SARS2, CSGALNACT2, NT5DC3, CXCL8, C2, IHH, NRXN3, CD300A, PIP, DNAJB12, CINP, SEMA3C, ISG15, RNASE3, CLSTN1, CBLN1, CD4, NAGPA, CD86, NPDC1, MINPP1, GPX7, FAM151A, ENO3, INPP5B, TSG101, IGFBP7, JUND, AMY1A, CCT5, LRRC4C, AKR1B1, ADAM22, FCN1, IDO1, PEAR1, CPOX, SH3BGRL3, FCRL6, SECTM1, PTPRJ, ACVRL1, APOBEC3G, GCA, NHEJ1, WFIKKN2, POFUT1, LTBP4, ECM1, BPHL, CRP, RAB1A, ERAP2, CRADD, PGP, TIMP4, TF, NSF, ST6GALNAC6, SLIT2, DOK2, ST3GAL1, LILRB2, RHOC, NFKB1, PLCG1, UPP1, PRG3, DUSP13B, NMT2, DPT, CRNN, PYY, HAGH, GGH, FUT3, S100A12, ROBO1, ENPP2, PSG3, BIN1, TGM2, ART4, SBDS, PARVA, GSTA1, CTSS, MMP19, AGT, S100A2, KPNA6, TPSAB1, CRTAC1, CCL28, TNFSF12, B4GALT7, COL1A1, ARFIP1, NLGN2, LGR4, NMT1, MET, AKR7A3, ITIH2, GLCE, PRKCA, C1QTNF9, WFDC1, GPN1, TP53I3, IL17RD, TGFBI, SNX1, CFHR5, PLA2G2A, ADH7, COL6A1, HAVCR2, INHBB, MAPK8, KLK14, PILRA, ALCAM, CTSH, HDHD3, COLEC10, LEAP2, SUMO3, GPCPD1, HMGCS2, WBP2, NRBP1, TCEA2, C3, NDST1, ANKRD27, IGLON5, IGFBP3, CASP3, ASPRV1, MYOC, DLK2, CD55, ENTPD5, CCL3L3, THG1L, PCDH10, CCL25, LY75, PLAU, NAP1L4, NAPG, FCRL1, CHST15, SERPINA11, NRCAM, S100A16, MANF, FASN, HAPLN4, NEU1, LACRT, PNLIP, S100A9, SCARA5, CCL22, SLMAP, NTN1, IL18R1, CFHR4, CEACAM8, FCER2, BPIFB1, UBASH3B, ERAP1, RBP4, FAP, TNR, IL5RA, PLXNC1, F7, LRRTM4, PMM2, ACBD7, IGFBP1, INHBA, ARSA, NUDT1, TNFRSF11B, SPINK5, UBE2F, CRLF1, C5, SHH, LANCL1, FKBP4, IL10RB, DDOST, NNMT, IL6R, HPSE, MGAT1, MARK3, SPOCK2, FSTL4, ALDOC, MANBA, SIGLEC1, GLRX3, GAPDH, IL16, RELT, IL7R, PARK7, SIGLEC6, GPC6, MPO, CNPY3, MSMP, ADAMTS5, RRM2B, CALB2, GMPR2, TPP1, BOLA1, PAK4, GLIPR2, MAPKAPK2, APOL1, VWA2, TMEM132B, GC, NCR3, CLEC4C, VIT, KRT20, NDE1, PKDCC, CTRB1, FGL2, PCSK7, SNCA, FJX1, STX7, UROD, TMEM106B, DUSP28, PIGR, PPCS, AOC2, PRKCB, GSTZ1, MATN3, ARPC1B, LGR5, CETN3, GSTP1, SIRPA, RSPO4, FGR, TNFRSF21, EBI3, GLUL, GP6, CYB5D2, XCL2, GLTPD2, EDAR, GALNT16, PPP1R1A, NUDT2, CLINT1, IFNL3, HGF, ACP5, NPTX2, CHAD, MYBPC1, NT5E, SEMA4D, CPLX2, TTL, CCL21, AKR7A2, UNC5C, BDH2, LILRB1, ATRN, ASF1A, DOC2B, SNX8, GNPTG, PTPRU, CASS4, PLCG2, PDCD6IP, SCARF2, PGD, CRISPLD2, TMEM190, CCL23, CTSZ, TALDO1, LYZ, MIF, GPT, RALB, MGAT2, KLK7, CPXM1, NANS, ENGASE, ITIH1, ADH4, LSAMP, IBSP, LGALS2, GSN, TIGIT, CFHR3, CST4, DTYMK, DLK1, MTHFD2, PRDX1, ALDH1A1, PLOD3, RNASE6, PTPN9, LMAN2L, C6, SHANK3, TESC, XPNPEP1, PCOLCE, MIA, LRP4, TIMP3, ROR1, AMBP, RSPO3, GZMA, ADH1A, PARP1, PDK1, GP5, NMB, SNPH, UBLCP1, NOTUM, FAIM, LCP1, SERPING1, CMBL, STIM1, UBXN2B, GNPDA1, FLRT2, LDHA, SELP, APLP2, CLIC5, IL6ST, C1QC, CD33, MAPK9, SLAMF7, GUK1, ARF4, OLFM1, PTGFRN, SCO2, ALDOB, OLA1, WFIKKN1, HABP4, NSFL1C, WFDC5, PCBD2, KLRB1, IGDCC4, GNMT, PDCD6, EPHB4, DNAJC27, PSMB9, SPOCK3, APOC3, F13B, CTSB, DCTD, BPGM, MAPK3, ASRGL1, VNN2, TXNDC5, PPIC, PPT1, RCAN1, ADIPOQ, OMG, PCSK1, A1BG, NAGK, CFD, CHKB, CDCP1, ANGPTL3, IL9, FCGR3B, KIAA1549L, PNLIPRP1, AASDHPPT, USP15, LILRB3, DNAJB6, DNAJB4, LRIG1, H6PD, TFPI2, GDF15, SERPINA4, PRTN3, IL27RA, PRSS57, SERPINB5, CNTN4, MAPRE1, NPL, LINGO1, LGALS3BP, CAPG, ASPN, CLEC3B, HEBP1, MAN2B2, EPHA10, ADK, LDLRAP1, PPIE, APOF, PDGFD, CD209, DNAJC17, NEO1, BCHE, TES, TMEM106A, ARHGAP25, ITIH5, MICA, AGRN, KLK10, ANGPT1, RET, NME4, MCF2L, ASIP, CA11, IL17RA, TNFSF13B, DNAJB1, PPID, EPHB1, GRAMD1C, LILRA2, TNFAIP3, GZMK, FETUB, CPN2, IL1R2, DNAJA4, GPX1, SIRPB1, PSAPL1, LBP, B3GALT6, MRC2, TLL1, GBP1, PROS1, EGFR, CHI3L1, SIGLEC14, SERPINA3, TFF1, CTSF, B3GAT3, ATXN3, SPINK7, NOTCH1, TRIM3, PRPSAP2, SERPINF2, EPB41, MPPED2, SRGN, CCL17, NCAM1, CNDP1, SCUBE1, PSG7, CRKL, MICB, FTL, PLA2G12B, UGDH, ETFA, EPHA1, ARB2A, ESM1, CPNE1, APOL3, DBNL, SIAE, PDLIM4, TGFBR3, COLEC12, CRYGD, CHIT1, HPCAL1, KIRREL2, NOG, GMPR, GREM2, DPEP2, DCTPP1, ANXA1, S100A7, MMP8, TMEM132C, SFRP1, FAM171A1, TEC, MLN, FOLR2, GFER, TAX1BP3, FABP4, CRYBB1, HS3ST3B1, CXCL12, BTNL9, TLR1, USP8, CDNF, BRD2, ACADM, FGG, CD5L, PYGL, LRPAP1, PLAT, IL1RN, TXNL4B, PRPSAP1, PSMB1, PROC, DKK1, SERPINE2, SELPLG, PDGFRL, PEBP1, NAGLU, GNPNAT1, LYPLAL1, HDHD2, KLB, PSG9, NUCB1, ADH5, FGFR3, POSTN, SPINK6, FKBP1B, RTN4R, STX8, HSPA1L, CLEC12A, MTHFSD, SFTPD, RAD23B, CAMP, PLA2R1, LGMN, ARSB, NTM, CNTFR, EPHB2, COLEC11, BCAN, MANSC1, CYB5A, MYOM2, TSSC4, JAG1, SULT2A1, CLN5, CST5, ALOX15B, COL9A1, MAX, RBP1, PLA2G7, REG3G, REXO2, CXCL11, SPATA20, DTD2, GNS, LGALS9, SIGLEC5, CD200, SERPINA5, ADGRE2, OVCA2, RAB22A, MFNG, BPI, DEFB4B, C4BPA, TIMP2, PSMD9, UCMA, GSR, ADH1C, CLEC11A, GABARAPL2, NCAM2, ANGPTL1, GLRX, ENPP7, AP4M1, PHPT1, KIT, IFNGR1, SH3GLB2, NOTCH3, FGF23, CLSTN2, ITPA, DSG2, HIBCH, HRG, TNC, KLK8, IDI1, CD200R1, IGFBP5, TEK, APMAP, NPPB, DDX19B, CD274, YWHAB, MDH1, AK1, KLKB1, SGK3, BTD, VOPP1, CNP, TNFSF14, CLEC1B, TPI1, DNAJB11, PGLYRP1, CRABP2, CCL18, INHBC, GKN2, KLK12, SCUBE3, CREG1, ANTXR2, TG, LILRB5, PTGR1, S100A6, FN1, KNG1, APOH, PRDX6, CDH17, ISLR2, RTN4IP1, IL2RB, WIF1, ENPP5, HEXIM2, SAT2, GFRAL, FBP2, EFEMP1, RARRES2, PLXNA4, SMOC1, BTC, IVD, HMOX1, COL6A3, CTRB2, NPPA, ICAM5, GZMM, C1QL1, CILP2, SAA1, A4GALT, FGFR1, CFH, VASN, COL15A1, SERPINB4, PTEN, LRP11, IL12B, DDT, PAWR, LRP12, C1R, SPP1, VAV1, GP1BA, DTX3L, NT5C3A, PCYOX1, EGF, ARHGEF25, IGSF3, CA12, REG3A, GBP2, ENDOU, PTK7, LDHC, PPA1, FLRT3, RPS6KA1, IGF1R, RGMA, CALCOCO2, ANXA7, GGPS1, BDNF, ALB, CRYZ, APOB, CCL16, CNTNAP2, DYNLL2, ASPH, GLIPR1, RTP4, RGMB, SEMA5A, FAM3B, TNXB, ASL, RNASET2, ENTPD6, GCKR, AMY2B, ISOC1, TNFSF8, FTCD, STAMBPL1, BET1L, FAM20A, ACAT2, QSOX2, ELMO1, PTHLH, IL20RA, FCGR2A, WFDC2, LRP8, CCL11, F10, GPC5, KDR, SCT, GSTM4, AKR1A1, SMPD1, MCL1, APOA4, ENPEP, ARG1, CD248, ARL4D, CA13, KL, SEMA6B, DARS2, HSPA1A, ST8SIA6, PDLIM1, PENK, CCL5, ACAA1, PPIL1, TRIO, SERPIND1, ST13, ITGA2, EDIL3, CKMT2, CHI3L2, PDCD1LG2, HEXB, FBLN5, CD46, TNFRSF19, F5, PKP2, C8G, CPM, MFAP4, MMP9, WWOX, GAS1, MSR1, PCSK2, DNAJB9, MMP16, B4GALT1, IFNAR1, HSPB1, GSTM1, ATP1B2, S100A14, GPNMB, KRT1, LZIC, DNAJC30, ACADVL, MPST, PGM1, NRP1, SERPINA12, MDGA2, ARL3, B3GNT2, OSMR, STAT6, HHIP, SEMA3E, POLI, CHST12, BTN3A3, IDH1, HK2, FBP1, ATF6, ADAMTSL1, BST1, TLR2, SPARCL1, CXCL10, PMEL, VWC2, RETN, SEMA4A, ADAM9, GRHPR, ATOX1, NMRAL1, CBR3, MYZAP, CCM2, CFI, SLPI, ACSF2, CALCB, SNUPN, CHRD, TFRC, PLD3, TAPBPL, PGLYRP3, KPNA2, BID, HOMER2, BCL10, FBLN1, BMP1, KYNU, SRI, BRSK2, TNFAIP6, HGFAC, CHST4, LEFTY2, CCDC126, TLR3, AS3MT, SEMA7A, MX1, CBLN4, AOC1, TNFRSF17, TMEFF1, PNKP, CRISP2, TRIL, MPG, CXCL6, PREP, IGFBP4, SPINK2, TBCB, RRAS2, VWF, F11, ICAM4, NTNG1, CSF2RB, HSD17B14, APRT, FCRLB, ADH6, APOE, PDE5A, THBS3, ARRB1, NAAA, GRAP, CD48, PNP, ULK3, SERPINA1, KIR2DL4, CD58, SORCS1, FOXO3, ACP1, VEGFC, NT5M, HDGF, MUSK, CBL, CDH5, THYN1, GATM, SFRP4, TCL1A, SLITRK6, LRP10, SVEP1, LTA, MXRA7, DECR2, PRSS22, PI3, ACOT13, PNLIPRP2, UGT1A1, ROBO2, GALNT13, IL22RA2, ADAM23, TYRO3, LECT2, IRF2, FLII, AKR1C4, RMDN1, ACADSB, CYTL1, RNPEP, CDKN1B, CCL27, CPA4, IL22, LDHB, BTNL8, MUC16, SEPSECS, REN, ANGPTL4, SYT11, HTN3, SORD, IFI16, RNASE2, POLM, MFGE8, DNAJB14, SDCBP2, DHX58, HPGDS, CX3CL1, GIP, GOLM1, TXNDC12, UNC5B, TPST2, TIMD4, TAC1, PSAT1, COCH, VPS26A, FCN2, IGFBP6, MVD, CD36, XRCC4, SLITRK3, NELL1, GLO1, MANSC4, UXS1, CHL1, NEGR1, GZMB, PMVK, DSCAM, ZG16B, CA6, TMEM132D, FKBP7, MATN2, CRAT, PF4, CPQ, QPCTL, LILRA6, PCOLCE2, PDE4A, DLL4, UNC5D, PPP1R14A, XXYLT1, NRP2, ADAMTS13, CLMP, CA8, METTL24, RARRES1, CHST11, PLEKHA1, GNRH2, OLR1, FLT4, CRH, IGSF8, GSTT2B, TNFSF15, TPST1, FAM171B, HYAL1, CFB, STAMBP, ENG, LRRC4B, CHGB, BCAM, LIPN, CACNA2D3, HINT1, SIGLEC9, FAH, GHR, CCL3, ANGPT2, DUT, CAMK2D, SHBG, ACAP2, SCG3, ECHS1, HS6ST1, PCSK9, SERPINB13, MGAT4C, CCL8, OAF, ART3, NDRG3, PGLS, DLL1, ALDH6A1, LCN2, C1orf198, TAPBP, CROT, DTD1, ESD, IL15RA, ADM2, CA1, SAR1A, SCGB3A1, GDI2, NIT2, PAM, FUT5, PCBD1, MFAP2, SERPINC1, CTSD, TMEM132A, HSPG2, OXT, RAB31, MST1, SMAD1, F2, PLEKHA7, POMGNT2, FSTL1, CPZ, CP, GFRA2, CXCL9, PKLR, ABO, FKBP2, NUDT12, AMIGO2, TNFRSF1B, SIGLEC7, PTN, CST1, APOM, SNAP29, ENPP6, SLAMF6, PECR, LYVE1, C1QTNF5, B4GALT6, GPD1, SERPINB8, SUB1, COL11A2, MXRA8, NETO1, CELA2A, FCRL3, SCIN, DPP7, ERBB3, GNLY, PGM2, ITIH4, AHSG, EPHA5, MMP12, CFHR1, TIRAP, CCL14, RPN1, IGFLR1, NCR1, LIFR, GSTO1, RNASE1, CA10, RBM17, CD7, ESAM, CPLX1, UBE2C, MMP7, SRL, SPHK2, BPNT1, COL6A2, VAT1, METAP1, ST3GAL6, PSME1, SHMT1, SPINK1, SPON1, KRT5, HBQ1, TGM3, COL28A1, ASAH2, FABP2, MTHFD1, IL33R, LTF, EGLN1, CD72, CST2, LAMC2, GRAP2, LHB, ACY1, DECR1, DSC2, NQO1, SRA1, GXYLT1, G3BP1, CYB5R2, POR, KLK3, GAA, PSG5, MMP13, TCN2, GNGT2, TREM2, GREM1, ABLIM3, CSRP1, PLAUR, THBS1, EHBP1, OMD, LAG3, UAP1, APP, EPO, S100A4, RAB6B, RBP5, SPINT1, INSL5, PRSS1, PPP2R5A, RFK, SERPINH1, PDIA5, TFPI, PLXND1, HP, TREML2, TGM4, C1S, NCF1, INSR, HAPLN1, PRKCSH, FMOD, RAB21, SLITRK1, TWSG1, CHST9, DBI, SMAP1, NUDT5, RSPO1, RECQL, NT5C2, HSP90B1, CRELD1, TFF3, ICOSLG, DEF6, IGF2R, LAYN, CTSE, CNRIP1, CD59, AP2A2, DPEP1, IL36R, IFIT3, CSNK2B, A4GNT, NCAN, FABP1, ACBD6, VWA1, ZFAND1, IDUA, HTATIP2, PSME2, NEK7, CDON, NTRK2, CD68, CNTN5, NUDT9, CNTN1, AGRP, ANXA2, FSTL3, SPINT2, LPO, LOXL3, COMT, MAP2K3, KCNAB2, EGFLAM, POFUT3, NPNT, RPE, CD14, ALAD, CST7, MAPRE2, CD8A, FAM20B, GAS6, ANTXR1, FGFBP1, POGLUT1, TXNDC15, LGALS4, C7, LYPD3, SWAP70, SERPINA10, LGALS3, ENTPD1, SAA2, EPHA4, SEMA6A, UGT1A6, SERPINE1, COL3A1, RNASE4, ACAT1, DEFB4A, IL2RA, FOLR3, LY9, ALDH3B1, SERPINF1, FGF2, OBP2B, HNRNPAB, CLPS, IFNLR1, PRSS3, EFNA3, AKR1D1, DEFB104A, CNN1, LAP3, CHGA, AP1G2, TMEM9, SPON2, AGER, DCLK1, HEXIM1, EVL, PEX14, LY6G6D, THBS4, TFF2, FCRL4, KLC1, CBR1, STAT3, NADK, MMP2, SELE, ANXA4, LIMA1, CXCL16, CD177, SMOC2
Column: mmc9.xlsx-Sheet1-Unnamed_2

Paper: PMC11214373 (part 2 of 5)
